Paper: PMC12783841
Gene lists read by software from the paper's tables and supplementary files (Rummagene). Names were converted to human gene symbols, whatever the organism studied; row order is not kept.

Column: 41598_2025_30415_MOESM1_ESM.docx-0-Molecules
Genes (8): SOD2, GAPDH, IBSP, BGLAP, BAX, SOD1, SPARC, RUNX2
